Gene lists read by software from the paper's tables and supplementary files (Rummagene). Names were converted to human gene symbols, whatever the organism studied; row order is not kept.

Genes (10): RAD9B DENND4C HDIP1 DNALI1 GBP7 VPS11 SLC15A5 DNAH3 LRRC75B C5orf46
Column: 41388_2019_868_MOESM2_ESM.xlsx-Supplementary_Table_1-Unnamed_476
Caption: frequency of copy number gains and losses recapitulated findings from previous studies (Supplementary Fig. **1a–d**)  Supplementary Tables (PDF)

Genes (9): RABL6 SLC32A1 C1orf146 LRP8 THUMPD1 TMEM126B ARHGEF37 C1QTNF8 PHETA1
Column: 41388_2019_868_MOESM2_ESM.xlsx-Supplementary_Table_1-Unnamed_477
Caption: frequency of copy number gains and losses recapitulated findings from previous studies (Supplementary Fig. **1a–d**)  Supplementary Tables (PDF)

Genes (8): C5orf63 ZDHHC7 SLC22A11 PTX4 DIPK1A C20orf96 CDK5RAP2 LAPTM5
Column: 41388_2019_868_MOESM2_ESM.xlsx-Supplementary_Table_1-Unnamed_478
Caption: frequency of copy number gains and losses recapitulated findings from previous studies (Supplementary Fig. **1a–d**)  Supplementary Tables (PDF)

Genes (9): BSND SLC6A17 ZBTB42 LOC391322 LUC7L BPIFA2 TEX12 UBAP2 SPINK6
Column: 41388_2019_868_MOESM2_ESM.xlsx-Supplementary_Table_1-Unnamed_479
Caption: frequency of copy number gains and losses recapitulated findings from previous studies (Supplementary Fig. **1a–d**)  Supplementary Tables (PDF)

Genes (7): CRTAM VAC14 ZBTB46 PLGRKT ANKHD1-EIF4EBP3 CSDE1 TMTC2
Column: 41388_2019_868_MOESM2_ESM.xlsx-Supplementary_Table_1-Unnamed_480
Caption: frequency of copy number gains and losses recapitulated findings from previous studies (Supplementary Fig. **1a–d**)  Supplementary Tables (PDF)

Genes (8): TMTC3 WFDC3 DOK4 EVI5 TMPRSS4 KLHL9 DCAF5 KNOP1
Column: 41388_2019_868_MOESM2_ESM.xlsx-Supplementary_Table_1-Unnamed_481
Caption: frequency of copy number gains and losses recapitulated findings from previous studies (Supplementary Fig. **1a–d**)  Supplementary Tables (PDF)

Genes (7): POLR3E DAP3 BARX1 GCNT7 CHCHD10 ZC3H11D GPR137
Column: 41388_2019_868_MOESM2_ESM.xlsx-Supplementary_Table_1-Unnamed_482
Caption: frequency of copy number gains and losses recapitulated findings from previous studies (Supplementary Fig. **1a–d**)  Supplementary Tables (PDF)

Genes (7): IFT46 RNF20 ALDH1L2 LYSMD1 VPS35 NOL4L NPHS2
Column: 41388_2019_868_MOESM2_ESM.xlsx-Supplementary_Table_1-Unnamed_483
Caption: frequency of copy number gains and losses recapitulated findings from previous studies (Supplementary Fig. **1a–d**)  Supplementary Tables (PDF)

Genes (7): LRRC8A SMCO4 CBLN4 PTP4A2 SPINK14 CMTR2 SLC5A8
Column: 41388_2019_868_MOESM2_ESM.xlsx-Supplementary_Table_1-Unnamed_484
Caption: frequency of copy number gains and losses recapitulated findings from previous studies (Supplementary Fig. **1a–d**)  Supplementary Tables (PDF)

Genes (8): FRRS1 DDX28 ARID1A EMSY CTCFL MANSC4 INPP5E PPTC7
Column: 41388_2019_868_MOESM2_ESM.xlsx-Supplementary_Table_1-Unnamed_485
Caption: frequency of copy number gains and losses recapitulated findings from previous studies (Supplementary Fig. **1a–d**)  Supplementary Tables (PDF)

Genes (9): MROH8 NPDC1 C1orf141 TSNAXIP1 CCDC63 PRDM10 IL17REL CDC7 NOMO3
Column: 41388_2019_868_MOESM2_ESM.xlsx-Supplementary_Table_1-Unnamed_486
Caption: frequency of copy number gains and losses recapitulated findings from previous studies (Supplementary Fig. **1a–d**)  Supplementary Tables (PDF)

Genes (7): OR2S2 SRRD CENPN SAMD10 H2AC18 CABP4 CCDC60
Column: 41388_2019_868_MOESM2_ESM.xlsx-Supplementary_Table_1-Unnamed_487
Caption: frequency of copy number gains and losses recapitulated findings from previous studies (Supplementary Fig. **1a–d**)  Supplementary Tables (PDF)

Genes (7): H2AC20 ABHD16B TRIM49 APOBR IGIP PGAM5 BARHL1
Column: 41388_2019_868_MOESM2_ESM.xlsx-Supplementary_Table_1-Unnamed_488
Caption: frequency of copy number gains and losses recapitulated findings from previous studies (Supplementary Fig. **1a–d**)  Supplementary Tables (PDF)

Genes (7): ALG1 TIFAB IFNK RILPL2 CCM2L H2BC21 CD248
Column: 41388_2019_868_MOESM2_ESM.xlsx-Supplementary_Table_1-Unnamed_489
Caption: frequency of copy number gains and losses recapitulated findings from previous studies (Supplementary Fig. **1a–d**)  Supplementary Tables (PDF)

Genes (7): SH3GLB2 NBPF9 H4C14 UBFD1 CORO1B DNAH10 MTCL2
Column: 41388_2019_868_MOESM2_ESM.xlsx-Supplementary_Table_1-Unnamed_490
Caption: frequency of copy number gains and losses recapitulated findings from previous studies (Supplementary Fig. **1a–d**)  Supplementary Tables (PDF)

Genes (7): DOLPP1 CTXN3 TAGLN2 RIMS4 TMT1B DSCAML1 COQ9
Column: 41388_2019_868_MOESM2_ESM.xlsx-Supplementary_Table_1-Unnamed_492
Caption: frequency of copy number gains and losses recapitulated findings from previous studies (Supplementary Fig. **1a–d**)  Supplementary Tables (PDF)

Genes (8): SULT1A4 SUN5 CIAPIN1 ZFC3H1 ECSCR MYORG BCAR3 GRAMD1B
Column: 41388_2019_868_MOESM2_ESM.xlsx-Supplementary_Table_1-Unnamed_493
Caption: frequency of copy number gains and losses recapitulated findings from previous studies (Supplementary Fig. **1a–d**)  Supplementary Tables (PDF)

Genes (9): DENND6B USP35 VPS35L TRIM72 KCNT1 TMEM232 MACROD2 PLBD2 ANXA9
Column: 41388_2019_868_MOESM2_ESM.xlsx-Supplementary_Table_1-Unnamed_494
Caption: frequency of copy number gains and losses recapitulated findings from previous studies (Supplementary Fig. **1a–d**)  Supplementary Tables (PDF)

Genes (10): LDAF1 GARIN6 RIC1 CEP126 SRXN1 SLX1A GRXCR2 SYNJ2BP-COX16 LHX8 PIM3
Column: 41388_2019_868_MOESM2_ESM.xlsx-Supplementary_Table_1-Unnamed_495
Caption: frequency of copy number gains and losses recapitulated findings from previous studies (Supplementary Fig. **1a–d**)  Supplementary Tables (PDF)

Genes (7): BOLA2 CHURC1-FNTB ROMO1 SPINK9 NR0B2 ARHGAP20 LYRM1
Column: 41388_2019_868_MOESM2_ESM.xlsx-Supplementary_Table_1-Unnamed_496
Caption: frequency of copy number gains and losses recapitulated findings from previous studies (Supplementary Fig. **1a–d**)  Supplementary Tables (PDF)

Genes (8): ZSWIM3 BCL2L15 DENND1A RGS5 POLD4 PIWIL3 NMRAL1 SLC17A8
Column: 41388_2019_868_MOESM2_ESM.xlsx-Supplementary_Table_1-Unnamed_499
Caption: frequency of copy number gains and losses recapitulated findings from previous studies (Supplementary Fig. **1a–d**)  Supplementary Tables (PDF)

Genes (8): CCNI2 KRTAP5-8 PIK3R3 STAC3 H2BC18 WFDC10A TBC1D24 GPR107
Column: 41388_2019_868_MOESM2_ESM.xlsx-Supplementary_Table_1-Unnamed_500
Caption: frequency of copy number gains and losses recapitulated findings from previous studies (Supplementary Fig. **1a–d**)  Supplementary Tables (PDF)

Genes (7): LRRC43 INIP CCDC157 CREBZF RBMXL1 CASKIN1 FCN3
Column: 41388_2019_868_MOESM2_ESM.xlsx-Supplementary_Table_1-Unnamed_503
Caption: frequency of copy number gains and losses recapitulated findings from previous studies (Supplementary Fig. **1a–d**)  Supplementary Tables (PDF)

Genes (8): CARD18 BLZF1 H4C15 DEFB127 ZNF462 PDP2 PRR5-ARHGAP8 OR6C74
Column: 41388_2019_868_MOESM2_ESM.xlsx-Supplementary_Table_1-Unnamed_504
Caption: frequency of copy number gains and losses recapitulated findings from previous studies (Supplementary Fig. **1a–d**)  Supplementary Tables (PDF)

Genes (7): OR6C3 ZNF319 PRDM12 CCDC90B CDC14A SCP2D1 CYB5R5
Column: 41388_2019_868_MOESM2_ESM.xlsx-Supplementary_Table_1-Unnamed_505
Caption: frequency of copy number gains and losses recapitulated findings from previous studies (Supplementary Fig. **1a–d**)  Supplementary Tables (PDF)

Genes (7): NAA35 TCP11L2 ISM1 SYCE3 CRAMP1 YARS1 CCDC81
Column: 41388_2019_868_MOESM2_ESM.xlsx-Supplementary_Table_1-Unnamed_506
Caption: frequency of copy number gains and losses recapitulated findings from previous studies (Supplementary Fig. **1a–d**)  Supplementary Tables (PDF)

Genes (6): MKNK1 DMRTA1 AASDHPPT WFDC6 TMEM191C RANBP10
Column: 41388_2019_868_MOESM2_ESM.xlsx-Supplementary_Table_1-Unnamed_507
Caption: frequency of copy number gains and losses recapitulated findings from previous studies (Supplementary Fig. **1a–d**)  Supplementary Tables (PDF)

Genes (6): VAT1L C20orf173 AKR7A2 SLC28A3 CCDC154 PKNOX2
Column: 41388_2019_868_MOESM2_ESM.xlsx-Supplementary_Table_1-Unnamed_508
Caption: frequency of copy number gains and losses recapitulated findings from previous studies (Supplementary Fig. **1a–d**)  Supplementary Tables (PDF)

Genes (6): CARD9 FAM111A PLPP3 C16orf90 MEAK7 GLIPR1L1
Column: 41388_2019_868_MOESM2_ESM.xlsx-Supplementary_Table_1-Unnamed_509
Caption: frequency of copy number gains and losses recapitulated findings from previous studies (Supplementary Fig. **1a–d**)  Supplementary Tables (PDF)

Genes (7): TP53AIP1 RAB40C POC1B PPIAL4G RIPOR3 RTCA SUSD1
Column: 41388_2019_868_MOESM2_ESM.xlsx-Supplementary_Table_1-Unnamed_510
Caption: frequency of copy number gains and losses recapitulated findings from previous studies (Supplementary Fig. **1a–d**)  Supplementary Tables (PDF)

Genes (8): POLR1E GTF2H2C PPIAL4D PTCH2 CST11 OTOGL WFDC1 MMP27
Column: 41388_2019_868_MOESM2_ESM.xlsx-Supplementary_Table_1-Unnamed_511
Caption: frequency of copy number gains and losses recapitulated findings from previous studies (Supplementary Fig. **1a–d**)  Supplementary Tables (PDF)

Genes (6): DEFB129 PRM3 ABCG4 ALDH4A1 RASSF3 IPPK
Column: 41388_2019_868_MOESM2_ESM.xlsx-Supplementary_Table_1-Unnamed_512
Caption: frequency of copy number gains and losses recapitulated findings from previous studies (Supplementary Fig. **1a–d**)  Supplementary Tables (PDF)

Genes (8): OR6C6 ROBO3 SERF1B PGAP6 DDX31 EIF3I CASTOR1 SIRPA
Column: 41388_2019_868_MOESM2_ESM.xlsx-Supplementary_Table_1-Unnamed_513
Caption: frequency of copy number gains and losses recapitulated findings from previous studies (Supplementary Fig. **1a–d**)  Supplementary Tables (PDF)

Genes (6): EIF4G3 CHTF18 ANKRD52 NIBAN2 MS4A6A RBBP8NL
Column: 41388_2019_868_MOESM2_ESM.xlsx-Supplementary_Table_1-Unnamed_514
Caption: frequency of copy number gains and losses recapitulated findings from previous studies (Supplementary Fig. **1a–d**)  Supplementary Tables (PDF)

Genes (9): GSTT2B CHP2 TP53TG3C VAMP4 SLC39A5 SRGAP2B CNBD2 MS4A5 LRRC19
Column: 41388_2019_868_MOESM2_ESM.xlsx-Supplementary_Table_1-Unnamed_515
Caption: frequency of copy number gains and losses recapitulated findings from previous studies (Supplementary Fig. **1a–d**)  Supplementary Tables (PDF)

Genes (7): PRSS22 STK35 SPRYD4 GTF2H2C_2 CFAP68 MRPL41 PEA15
Column: 41388_2019_868_MOESM2_ESM.xlsx-Supplementary_Table_1-Unnamed_516
Caption: frequency of copy number gains and losses recapitulated findings from previous studies (Supplementary Fig. **1a–d**)  Supplementary Tables (PDF)

Genes (8): KLC2 ADGRD1 NOL6 NBPF6 NOD2 B4GALT3 R3HDML ZG16
Column: 41388_2019_868_MOESM2_ESM.xlsx-Supplementary_Table_1-Unnamed_517
Caption: frequency of copy number gains and losses recapitulated findings from previous studies (Supplementary Fig. **1a–d**)  Supplementary Tables (PDF)

Genes (8): TUT1 ADIG MORN3 XYLT1 BOLA2B B4GALT2 PPIAL4A WNK2
Column: 41388_2019_868_MOESM2_ESM.xlsx-Supplementary_Table_1-Unnamed_518
Caption: frequency of copy number gains and losses recapitulated findings from previous studies (Supplementary Fig. **1a–d**)  Supplementary Tables (PDF)

Genes (7): GPHRA TMEM135 BBLN WFDC5 DPEP2 TMEM191B ADAM15
Column: 41388_2019_868_MOESM2_ESM.xlsx-Supplementary_Table_1-Unnamed_520
Caption: frequency of copy number gains and losses recapitulated findings from previous studies (Supplementary Fig. **1a–d**)  Supplementary Tables (PDF)

Genes (6): MAPKAP1 PPIAL4C DPY19L2 KCTD14 DPEP3 PABPC4
Column: 41388_2019_868_MOESM2_ESM.xlsx-Supplementary_Table_1-Unnamed_521
Caption: frequency of copy number gains and losses recapitulated findings from previous studies (Supplementary Fig. **1a–d**)  Supplementary Tables (PDF)

Genes (6): ZFTA FPGT MLST8 DCAF10 GAS2L3 H3C13
Column: 41388_2019_868_MOESM2_ESM.xlsx-Supplementary_Table_1-Unnamed_522
Caption: frequency of copy number gains and losses recapitulated findings from previous studies (Supplementary Fig. **1a–d**)  Supplementary Tables (PDF)

Genes (7): EIF3CL TENT4B PEX11B SEC14L6 LRFN4 TUT7 RUMY2
Column: 41388_2019_868_MOESM2_ESM.xlsx-Supplementary_Table_1-Unnamed_523
Caption: frequency of copy number gains and losses recapitulated findings from previous studies (Supplementary Fig. **1a–d**)  Supplementary Tables (PDF)

Genes (8): EHMT1 SHLD1 DDTL TP53TG3B ALG8 HECTD4 FBRS CD84
Column: 41388_2019_868_MOESM2_ESM.xlsx-Supplementary_Table_1-Unnamed_525
Caption: frequency of copy number gains and losses recapitulated findings from previous studies (Supplementary Fig. **1a–d**)  Supplementary Tables (PDF)

Genes (6): SHISA9 MOB3B FUBP1 MMP25 TMEM223 KSR2
Column: 41388_2019_868_MOESM2_ESM.xlsx-Supplementary_Table_1-Unnamed_526
Caption: frequency of copy number gains and losses recapitulated findings from previous studies (Supplementary Fig. **1a–d**)  Supplementary Tables (PDF)

Genes (7): H2AC19 BPIFB4 ERMP1 SELENBP1 TMED7-TICAM2 DDX51 MOSMO
Column: 41388_2019_868_MOESM2_ESM.xlsx-Supplementary_Table_1-Unnamed_529
Caption: frequency of copy number gains and losses recapitulated findings from previous studies (Supplementary Fig. **1a–d**)  Supplementary Tables (PDF)

Genes (7): TNFSF18 TRIM48 MMAB LSM14B RUMY4 SVEP1 TPSB2
Column: 41388_2019_868_MOESM2_ESM.xlsx-Supplementary_Table_1-Unnamed_530
Caption: frequency of copy number gains and losses recapitulated findings from previous studies (Supplementary Fig. **1a–d**)  Supplementary Tables (PDF)

Genes (7): CEMP1 MPZL1 RMI1 HS3ST6 TAF1D HCAR2 WFDC13
Column: 41388_2019_868_MOESM2_ESM.xlsx-Supplementary_Table_1-Unnamed_531
Caption: frequency of copy number gains and losses recapitulated findings from previous studies (Supplementary Fig. **1a–d**)  Supplementary Tables (PDF)

Genes (6): TVP23A APCDD1L SH2D2A RNF26 PDIA2 TRPM3
Column: 41388_2019_868_MOESM2_ESM.xlsx-Supplementary_Table_1-Unnamed_532
Caption: frequency of copy number gains and losses recapitulated findings from previous studies (Supplementary Fig. **1a–d**)  Supplementary Tables (PDF)

Genes (7): NBPF11 ARTN PTGES2 LRRN4 UNKL SIRAL1 TMEM119
Column: 41388_2019_868_MOESM2_ESM.xlsx-Supplementary_Table_1-Unnamed_533
Caption: frequency of copy number gains and losses recapitulated findings from previous studies (Supplementary Fig. **1a–d**)  Supplementary Tables (PDF)

Genes (7): ATOSB TTLL9 ANGPTL1 PLEKHG7 RUSF1 NLRX1 NBPF15
Column: 41388_2019_868_MOESM2_ESM.xlsx-Supplementary_Table_1-Unnamed_535
Caption: frequency of copy number gains and losses recapitulated findings from previous studies (Supplementary Fig. **1a–d**)  Supplementary Tables (PDF)

Genes (6): DIRAS3 GKAP1 MSANTD2 ACTL10 TAFA2 MTHFSD
Column: 41388_2019_868_MOESM2_ESM.xlsx-Supplementary_Table_1-Unnamed_536
Caption: frequency of copy number gains and losses recapitulated findings from previous studies (Supplementary Fig. **1a–d**)  Supplementary Tables (PDF)

Genes (7): ASXL1 TBX19 PPIAL4F TOP6BL PDCD1LG2 GINS3 OR6C2
Column: 41388_2019_868_MOESM2_ESM.xlsx-Supplementary_Table_1-Unnamed_537
Caption: frequency of copy number gains and losses recapitulated findings from previous studies (Supplementary Fig. **1a–d**)  Supplementary Tables (PDF)

Genes (6): OR6C4 NARS2 LKAAEAR1 LMF1 AKNA FCGR2C
Column: 41388_2019_868_MOESM2_ESM.xlsx-Supplementary_Table_1-Unnamed_538
Caption: frequency of copy number gains and losses recapitulated findings from previous studies (Supplementary Fig. **1a–d**)  Supplementary Tables (PDF)

Genes (6): CLMP KCNQ4 DEFB115 ZNF747 ISCA1 PTPRQ
Column: 41388_2019_868_MOESM2_ESM.xlsx-Supplementary_Table_1-Unnamed_541
Caption: frequency of copy number gains and losses recapitulated findings from previous studies (Supplementary Fig. **1a–d**)  Supplementary Tables (PDF)

Genes (7): ARPC5L DEFB116 PPIAL4E ARHGEF2 ANTKMT C12orf42 NAA40
Column: 41388_2019_868_MOESM2_ESM.xlsx-Supplementary_Table_1-Unnamed_542
Caption: frequency of copy number gains and losses recapitulated findings from previous studies (Supplementary Fig. **1a–d**)  Supplementary Tables (PDF)

Genes (6): LRRC10 HDHD3 MRPS34 ZBTB3 DEDD DEFB119
Column: 41388_2019_868_MOESM2_ESM.xlsx-Supplementary_Table_1-Unnamed_543
Caption: frequency of copy number gains and losses recapitulated findings from previous studies (Supplementary Fig. **1a–d**)  Supplementary Tables (PDF)

Genes (6): IL31 AIF1L NHERF4 PRR14 DEFB121 ZMYM4
Column: 41388_2019_868_MOESM2_ESM.xlsx-Supplementary_Table_1-Unnamed_544
Caption: frequency of copy number gains and losses recapitulated findings from previous studies (Supplementary Fig. **1a–d**)  Supplementary Tables (PDF)

Genes (6): OCLN ZMYM6 JHY C12orf75 UCK1 VKORC1
Column: 41388_2019_868_MOESM2_ESM.xlsx-Supplementary_Table_1-Unnamed_545
Caption: frequency of copy number gains and losses recapitulated findings from previous studies (Supplementary Fig. **1a–d**)  Supplementary Tables (PDF)

Genes (6): XPR1 ZNF484 CFAP73 METRN DEFB123 CPSF7
Column: 41388_2019_868_MOESM2_ESM.xlsx-Supplementary_Table_1-Unnamed_546
Caption: frequency of copy number gains and losses recapitulated findings from previous studies (Supplementary Fig. **1a–d**)  Supplementary Tables (PDF)

Genes (7): GPR37L1 TMEM233 DEFB124 DBNDD1 FSD1L CCDC15 IGLL5
Column: 41388_2019_868_MOESM2_ESM.xlsx-Supplementary_Table_1-Unnamed_547
Caption: frequency of copy number gains and losses recapitulated findings from previous studies (Supplementary Fig. **1a–d**)  Supplementary Tables (PDF)

Genes (6): DEFB125 GPR52 SLX1B CEP78 KMT5A ASRGL1
Column: 41388_2019_868_MOESM2_ESM.xlsx-Supplementary_Table_1-Unnamed_548
Caption: frequency of copy number gains and losses recapitulated findings from previous studies (Supplementary Fig. **1a–d**)  Supplementary Tables (PDF)

Genes (6): WFDC11 METTL22 OR6C75 MUS81 CD101 GARNL3
Column: 41388_2019_868_MOESM2_ESM.xlsx-Supplementary_Table_1-Unnamed_551
Caption: frequency of copy number gains and losses recapitulated findings from previous studies (Supplementary Fig. **1a–d**)  Supplementary Tables (PDF)

Genes (5): PAAF1 OR6C76 HSDL2 WFDC9 FA2H
Column: 41388_2019_868_MOESM2_ESM.xlsx-Supplementary_Table_1-Unnamed_552
Caption: frequency of copy number gains and losses recapitulated findings from previous studies (Supplementary Fig. **1a–d**)  Supplementary Tables (PDF)

Genes (6): WFDC10B GDPD3 ZRANB2 OR6C70 QNG1 PDGFD
Column: 41388_2019_868_MOESM2_ESM.xlsx-Supplementary_Table_1-Unnamed_553
Caption: frequency of copy number gains and losses recapitulated findings from previous studies (Supplementary Fig. **1a–d**)  Supplementary Tables (PDF)

Genes (6): CARD19 C20orf204 NBPF10 IRX6 SNRNP40 INTS5
Column: 41388_2019_868_MOESM2_ESM.xlsx-Supplementary_Table_1-Unnamed_554
Caption: frequency of copy number gains and losses recapitulated findings from previous studies (Supplementary Fig. **1a–d**)  Supplementary Tables (PDF)

Genes (5): AIM2 PGAP4 TMPRSS5 THOC6 C12orf76
Column: 41388_2019_868_MOESM2_ESM.xlsx-Supplementary_Table_1-Unnamed_556
Caption: frequency of copy number gains and losses recapitulated findings from previous studies (Supplementary Fig. **1a–d**)  Supplementary Tables (PDF)

Genes (6): RIPOR1 SIRPB2 OR6C65 HINT2 ADAMTS4 OR4C15
Column: 41388_2019_868_MOESM2_ESM.xlsx-Supplementary_Table_1-Unnamed_559
Caption: frequency of copy number gains and losses recapitulated findings from previous studies (Supplementary Fig. **1a–d**)  Supplementary Tables (PDF)

Genes (5): TMEM59 OR6C68 SPMIP6 OR4A5 TMEM231
Column: 41388_2019_868_MOESM2_ESM.xlsx-Supplementary_Table_1-Unnamed_560
Caption: frequency of copy number gains and losses recapitulated findings from previous studies (Supplementary Fig. **1a–d**)  Supplementary Tables (PDF)

Genes (5): GDPD5 CLCA2 MIGA2 C20orf203 USB1
Column: 41388_2019_868_MOESM2_ESM.xlsx-Supplementary_Table_1-Unnamed_565
Caption: frequency of copy number gains and losses recapitulated findings from previous studies (Supplementary Fig. **1a–d**)  Supplementary Tables (PDF)

Genes (5): CLPB HS2ST1 PLEKHG7 TMEM204 ARHGEF39
Column: 41388_2019_868_MOESM2_ESM.xlsx-Supplementary_Table_1-Unnamed_566
Caption: frequency of copy number gains and losses recapitulated findings from previous studies (Supplementary Fig. **1a–d**)  Supplementary Tables (PDF)

Genes (5): IPO13 WDR59 FIBCD1 RAB1B SULT1A4
Column: 41388_2019_868_MOESM2_ESM.xlsx-Supplementary_Table_1-Unnamed_568
Caption: frequency of copy number gains and losses recapitulated findings from previous studies (Supplementary Fig. **1a–d**)  Supplementary Tables (PDF)

Genes (7): NUDT4B CCDC183 PALB2 ARHGAP40 CORO7-PAM16 SDC3 PUS3
Column: 41388_2019_868_MOESM2_ESM.xlsx-Supplementary_Table_1-Unnamed_569
Caption: frequency of copy number gains and losses recapitulated findings from previous studies (Supplementary Fig. **1a–d**)  Supplementary Tables (PDF)

Genes (5): RSPO4 ZNF668 OR9K2 SLC25A44 MFRP
Column: 41388_2019_868_MOESM2_ESM.xlsx-Supplementary_Table_1-Unnamed_570
Caption: frequency of copy number gains and losses recapitulated findings from previous studies (Supplementary Fig. **1a–d**)  Supplementary Tables (PDF)

Genes (6): ELMO3 FPGT-TNNI3K TGM6 KIAA0040 C11orf68 TMEM141
Column: 41388_2019_868_MOESM2_ESM.xlsx-Supplementary_Table_1-Unnamed_571
Caption: frequency of copy number gains and losses recapitulated findings from previous studies (Supplementary Fig. **1a–d**)  Supplementary Tables (PDF)

Genes (5): EID3 KLHL36 MS4A8 XKR7 KDM4A
Column: 41388_2019_868_MOESM2_ESM.xlsx-Supplementary_Table_1-Unnamed_572
Caption: frequency of copy number gains and losses recapitulated findings from previous studies (Supplementary Fig. **1a–d**)  Supplementary Tables (PDF)

Genes (7): TLCD4-RWDD3 COL27A1 BPIFB3 FBXO31 ATXN7L3B JAM3 PUM1
Column: 41388_2019_868_MOESM2_ESM.xlsx-Supplementary_Table_1-Unnamed_573
Caption: frequency of copy number gains and losses recapitulated findings from previous studies (Supplementary Fig. **1a–d**)  Supplementary Tables (PDF)

Genes (6): ALG2 PEDS1 TNFAIP8L2-SCNM1 FERMT3 NOS1AP ARMC5
Column: 41388_2019_868_MOESM2_ESM.xlsx-Supplementary_Table_1-Unnamed_574
Caption: frequency of copy number gains and losses recapitulated findings from previous studies (Supplementary Fig. **1a–d**)  Supplementary Tables (PDF)

Genes (5): TRPT1 FGD3 RIMS3 SHCBP1 PEDS1-UBE2V1
Column: 41388_2019_868_MOESM2_ESM.xlsx-Supplementary_Table_1-Unnamed_575
Caption: frequency of copy number gains and losses recapitulated findings from previous studies (Supplementary Fig. **1a–d**)  Supplementary Tables (PDF)

Genes (5): KDM8 SMIM26 MVB12B EFCAB14 RBM4B
Column: 41388_2019_868_MOESM2_ESM.xlsx-Supplementary_Table_1-Unnamed_576
Caption: frequency of copy number gains and losses recapitulated findings from previous studies (Supplementary Fig. **1a–d**)  Supplementary Tables (PDF)

Genes (5): MAP1LC3B2 ARHGEF11 TPD52L3 FRMD8 TMC5
Column: 41388_2019_868_MOESM2_ESM.xlsx-Supplementary_Table_1-Unnamed_577
Caption: frequency of copy number gains and losses recapitulated findings from previous studies (Supplementary Fig. **1a–d**)  Supplementary Tables (PDF)

Genes (5): RABEP2 BCO2 DYNC2I2 DNAJC6 FAM209B
Column: 41388_2019_868_MOESM2_ESM.xlsx-Supplementary_Table_1-Unnamed_578
Caption: frequency of copy number gains and losses recapitulated findings from previous studies (Supplementary Fig. **1a–d**)  Supplementary Tables (PDF)

Genes (5): SPINT4 NAA60 SAPCD2 CEP350 ARHGAP42
Column: 41388_2019_868_MOESM2_ESM.xlsx-Supplementary_Table_1-Unnamed_579
Caption: frequency of copy number gains and losses recapitulated findings from previous studies (Supplementary Fig. **1a–d**)  Supplementary Tables (PDF)

Genes (5): DEFB132 RNASEH2C LRSAM1 SETD6 SETDB1
Column: 41388_2019_868_MOESM2_ESM.xlsx-Supplementary_Table_1-Unnamed_581
Caption: frequency of copy number gains and losses recapitulated findings from previous studies (Supplementary Fig. **1a–d**)  Supplementary Tables (PDF)

Genes (5): TMEM126A C20orf202 ESRP2 IL33 SMG7
Column: 41388_2019_868_MOESM2_ESM.xlsx-Supplementary_Table_1-Unnamed_582
Caption: frequency of copy number gains and losses recapitulated findings from previous studies (Supplementary Fig. **1a–d**)  Supplementary Tables (PDF)

Genes (5): UQCC6 ARRDC1 KIRREL3 ZBTB40 HSD3B7
Column: 41388_2019_868_MOESM2_ESM.xlsx-Supplementary_Table_1-Unnamed_589
Caption: frequency of copy number gains and losses recapitulated findings from previous studies (Supplementary Fig. **1a–d**)  Supplementary Tables (PDF)

Genes (5): ITFG1 TRIM51 RAD21L1 TMEM8B THRAP3
Column: 41388_2019_868_MOESM2_ESM.xlsx-Supplementary_Table_1-Unnamed_592
Caption: frequency of copy number gains and losses recapitulated findings from previous studies (Supplementary Fig. **1a–d**)  Supplementary Tables (PDF)

Genes (5): KIF12 CDT1 NKX2-4 INSL5 TMEM25
Column: 41388_2019_868_MOESM2_ESM.xlsx-Supplementary_Table_1-Unnamed_594
Caption: frequency of copy number gains and losses recapitulated findings from previous studies (Supplementary Fig. **1a–d**)  Supplementary Tables (PDF)

Genes (5): PMFBP1 CNOT12 CELA3A ZMYND19 ZNF605
Column: 41388_2019_868_MOESM2_ESM.xlsx-Supplementary_Table_1-Unnamed_601
Caption: frequency of copy number gains and losses recapitulated findings from previous studies (Supplementary Fig. **1a–d**)  Supplementary Tables (PDF)

Genes (5): NLRC5 PIP5KL1 MCTS2 AKR1A1 C11orf52
Column: 41388_2019_868_MOESM2_ESM.xlsx-Supplementary_Table_1-Unnamed_614
Caption: frequency of copy number gains and losses recapitulated findings from previous studies (Supplementary Fig. **1a–d**)  Supplementary Tables (PDF)

Genes (5): POC1B-GALNT4 MRGPRD IFI44 ZNF469 TRPM6
Column: 41388_2019_868_MOESM2_ESM.xlsx-Supplementary_Table_1-Unnamed_630
Caption: frequency of copy number gains and losses recapitulated findings from previous studies (Supplementary Fig. **1a–d**)  Supplementary Tables (PDF)

Genes (5): AP4B1 FAT3 ZNRF1 TMEM239 NXNL2
Column: 41388_2019_868_MOESM2_ESM.xlsx-Supplementary_Table_1-Unnamed_638
Caption: frequency of copy number gains and losses recapitulated findings from previous studies (Supplementary Fig. **1a–d**)  Supplementary Tables (PDF)

Genes (5): JAML CFAP119 CFHR3 PET117 RASEF
Column: 41388_2019_868_MOESM2_ESM.xlsx-Supplementary_Table_1-Unnamed_645
Caption: frequency of copy number gains and losses recapitulated findings from previous studies (Supplementary Fig. **1a–d**)  Supplementary Tables (PDF)

Paper: PMC6756070 (part 7 of 7)
